Gene lists read by software from the paper's tables and supplementary files (Rummagene). Names were converted to human gene symbols, whatever the organism studied; row order is not kept.

Genes (7): CTLA4 ENTPD1 GAPDH IKZF2 IL2RA IL2RB IL2RG
Column: ART-78-2341-s001.pdf-3-Gene

Paper: PMC13712568
